Paper: PMC6441875 (part 2 of 2)
Source: Rummagene, which extracts columns of genes from supplementary tables. Genes are given as human symbols even where the study used another organism, and not in the table's order.

Column: mmc6.xlsx-Prognosis_variation_signatures-IMMUR_Lead
Genes (26): FGB, SLC4A4, MGLL, ADGRF5, PPP1R14D, ME3, RNASE4, RPS6KA2, SLC44A4, SPINK1, ABCC6, DPP4, SELENBP1, AGR2, C16orf89, TMPRSS2, HPN, EPDR1, ABCC3, PARM1, KCNK5, SGMS2, CDKL2, SMPDL3B, SLC26A9, HABP2

Column: mmc4.xlsx-Proliferation_Signature-Rev
Caption: LUSC overlapping up-regulated genes in SCLC, respectively (illustrated in Fig. S3e, gene lists in **Table S4**)  Table S4Cell-cycle Con and Rev signatures developed by a combination of differentially expressed genes in representative cancer types
Genes (365): UBE2C, SLC7A8, FGG, SP110, BAIAP2, ILF3, RFC4, ISL1, ATG7, CXXC4, TMC6, NECTIN2, UGDH, SLC2A12, TKT, PRP4K, NOL4, POLG2, NOVA1, MAPRE2, ITGB3BP, GLUD2, SDC1, PPP1R13L, IDUA, HDAC2, CRLF1, ASPH, KIF11, PIGF, GBP2, AGRN, EPHA1, WDR7, FZD3, RPS27L, ZNF253, SLC4A8, MAPT, AKR1C1, SP100, CCND1, ING1, ZDHHC13, EPHB4, LMNB1, CDC25C, FADS1, BABAM2, MAF, STAMBP, THOC1, LAMB3, PIPOX, HSPA13, TIMELESS, EYA2, RPL12, P4HA2, MR1, MSH2, NFKB2, KPNB1, PML, RBM8A, GAPDH, CCL22, RIMS2, PMM2, STEAP1, BARD1, XRCC1, MUC5B, SIGLEC1, STK17A, CDKN2A, UCHL1, SLC45A2, GABRE, TOPBP1, RIMBP2, CLTC, EIF3H, TMEM41B, PBXIP1, BACE2, RBCK1, ZNF175, NASP, CPLX2, IER3, TNKS, STIL, AHR, ZNF217, NRXN1, ASCL1, KHDRBS3, KRT19, PLEC, KIF14, NFKBIA, LTA4H, CENPA, ADNP2, CNN2, MAOA, OVOL2, PRKAA1, GPRC5B, ARHGEF5, HCFC1, CHN2, PTPN6, CDC20, FEZ2, VPS13D, CTPS1, B4GALT1, FOSL2, SYN2, ERBB2, BLVRB, P4HA1, TOP2A, YAP1, S100A6, TACSTD2, LEPROT, PTCH1, PEG10, MTUS1, EPHB6, SMARCD1, FGF9, PLIN3, PCCA, LDLR, FAM114A1, TBPL1, PLK2, NEK2, AKAP10, MAP2, USP1, TUBA1A, NDC80, ATF6, HSF2, GNG4, ZDHHC3, PROX1, NPC1, MET, EZH2, SYT1, SSBP2, MYC, C17orf75, FMN2, AGPAT2, NT5E, FAH, HNRNPA2B1, SEC31A, CIB1, INSM1, DGKA, ACAA1, SCNN1A, MPHOSPH9, BCL2, DNMT3B, DDC, MSLN, TRIM9, NAB2, KIF1A, PCNA, ITGB4, CD44, PRSS8, PTGES, ASL, LY6E, HMGN2, ST3GAL5, PTP4A1, CEACAM16, ZNF24, ZNF83, STAT2, NRCAM, OXCT1, UBE2S, CASP10, DCX, ASS1, TCF12, EIF1AX, ZNF43, RSU1, TST, SCARB2, INA, CBR1, SMC3, CDH2, ANG, TM7SF2, CELSR3, CCNE1, KDELR3, MPST, SLC7A1, RSL1D1, GIPC1, SRSF1, TMEM87A, ID2, BRCA1, RFC5, PRDX6, GRP, DNMT1, PARP3, GP9, IDH1, BRD8, COMT, PSD3, RAB27A, KIF20A, RPS6KA3, MCFD2, NOTCH3, ACBD3, ARHGEF7, SNAP25, DTX4, MUTYH, TLR2, MED13, PLAUR, TYMS, CBX5, PPM1D, CYTH1, NFASC, IGL, NR3C1, CRMP1, SFPQ, SCGN, PDXK, B3GNT3, PDGFA, LAMP2, STAG2, NDRG1, PLTP, CREB1, PSMA6, SLC67A1, ABCC3, CISH, NMB, IGF1R, SLC20A2, APLP1, MAST4, ACAA2, PIAS2, CHGB, CDKN2C, PNN, CBFA2T2, CASP8AP2, PRKCD, KIF5C, POLE2, ELAVL4, EVPL, PARM1, S100P, ACYP1, HDLBP, PSIP1, SYT11, CD59, SHC1, RHOD, ZFP36L1, TMSB15A, DENND4A, NR2C1, RUNDC3A, OPA1, ZWINT, CA8, HFE, SEMA4A, KDM1B, SMC4, UBE2N, SEC16A, IFI16, NCAM1, RIT1, TNFRSF10B, MLX, AGR2, STAT6, CXCL14, ITGA3, JAM3, DACH1, CDC25A, REV3L, VDR, FYN, RASSF1, ZNF84, PRELP, STMN1, RAD54L, AMPH, PTTG1, DGCR6L, ANXA4, KCNS3, PLEKHB1, RNASEH2A, TFDP1, TMEM97, SRCAP, MUC1, DCN, POLA1, EPM2A, GFPT1, HADHA, MECP2, ID4, EXTL2, TRIM16, JUP, KCNJ6, DHPS, PLAU, S100A11, IL27RA, ADCY7, SCN3B, ITGA2, UBA3, CENPF, NR0B2, SMC1A, CDC7, HLA-DOB, EPHA2, LCN2, PTPRN2, SUPT6H

Column: mmc4.xlsx-Proliferation_Signature-Con
Genes (351): TMEM150A, KCNK5, STON2, NAPSA, SPRR1B, ABCC6, TEX10, GDPD1, COL4A3, GOLM1, CSRP2, KRT7, CRACR2B, TMEM92, GGTLC1, NINJ2, ATP1B3, SFTA2, PITX1, TSPAN12, TMPRSS2, B3GNT5, ACAP2, COXFA4L2, LSG1, PRR15L, ARL4D, ARSL, RASSF7, SPRR1A, PARD6G, HLA-DQB2, ATP11B, GPD1L, RGMA, DAPL1, PFN2, ZSCAN16, FGFBP1, CADPS2, RPH3AL, RNF217, VSNL1, HOPX, TMTC3, METTL8, SH3BGRL2, CD44, FZD7, GPR87, SNAI2, DDAH2, CALML3, IL17RB, AGR2, ARHGAP42, GSE1, TOX3, PARM1, TP63, PSMD2, DSC3, GOLT1A, FAM174B, PKP1, VANGL2, DENND2C, MYNN, CERS3, FGL1, ITGA6, KRT17, PNMA2, PRKX, DGKA, RAPGEF2, CPM, SPRR2D, COL7A1, ADAM23, DNALI1, UBXN7, RSRC1, MGLL, TMEM40, TFRC, ME3, COL4A4, PTDSS1, CAPNS2, FAT2, CORO1C, HPN, KRT15, NKX2-1, ADGRF5, NECTIN1, OCLN, RMND5A, YBX3, PHLDB2, SERPINB3, FXR1, SFN, BMAL2, JARID2, GLB1L2, NFE2L2, CYP2B6, ADH7, C16orf89, STS, FOXE1, MACC1, CD109, GJB6, SLC44A3, MRS2, SLC34A2, RGL3, PIGX, C21orf91, FAM13A, NCBP2, RHOF, SERPINB5, ERGIC1, ARHGAP29, TLE2, EPOR, FAM43A, DMRT2, CRYM, TESC, KCTD1, CXXC5, PNKD, ICA1, SYNE4, TMEM62, CELSR2, CLDN3, RPS6KA2, CHKA, FABP5, FAM107B, COL4A6, TMEM63A, FST, ARTN, DDAH1, RAB17, ACAD8, BMP7, ARRB1, RAPH1, ABHD14A, NHERF1, TMEM53, KCTD15, GRHL3, KMT5A, SOX2, DIPK2A, FZD10, AP2M1, PPP1R14D, FSCN1, GJB5, SLAIN1, DST, TPCN1, TMC5, BCL11A, SELENBP1, MCM5, FGFR2, MARK1, SMPDL3B, TTC39A, FZD6, SLC6A8, TDRKH, GBP6, SPRR3, YEATS2, BCL2L15, SLC37A1, KRT5, FA2H, ICAM1, DISP1, RFC4, MST1, CAPN8, PDCD10, CENPW, PEDS1, PTPRZ1, EPB41L5, CLCA2, ACKR3, PCYT1A, RBPMS, SERPINB13, FXYD3, ST3GAL5, CEBPG, RAPGEFL1, E2F7, STEAP4, LPCAT1, KRT6A, MLPH, MRPL47, MYC, GJB3, PON3, PERP, HKDC1, UNC13B, BNC1, SLC44A4, TRIM29, PLEKHB1, TMEM125, KLHL13, SULT1C2, SLC60A1, DLX5, RHOU, MICALL1, LRATD1, EFS, MRAP2, SLC16A1, ERRFI1, DPP4, DSG3, PAK2, SPDEF, GAL3ST1, KRT14, ZNF341, B3GNT7, RNF7, FOXD1, ELFN2, STARD10, ALDH3B1, MAPRE2, LIMCH1, GPC1, GPR39, FBXO45, BTBD9, EIF2B5, KRT6B, SIAH2, TMEM45B, GPNMB, LLGL2, KRT13, BICD2, ACTL6A, TRNP1, MBIP, COL4A5, GALM, MGRN1, PCP4, LPIN2, ENPP4, DCUN1D1, COBL, SENP5, UBE2S, ULBP2, USP31, ABCC3, HABP2, PTGFRN, RORC, CKLF, SLC43A3, S1PR5, JAG1, TRA2B, KRT16, NHSL1, TMEM117, ST6GALNAC2, FRMD6, PGAP1, NTRK2, FHOD1, KCTD14, ADM, ABCC5, ARHGAP44, CACNA1D, CEACAM6, SLC26A9, BLMH, AHCYL2, PRNP, WDR72, ACSF2, TMTC1, PAFAH2, NDUFB5, LYPD3, TSPAN8, MISP, MAPK6, AHNAK, ANXA8L1, MUC1, SLC4A4, BCL11B, PTHLH, XXYLT1, PTP4A2, HID1, TMC4, DLG1, HNF1B, ACSL5, DVL3, CKMT1B, CFAP221, SESN3, SPINK1, CD55, PLEKHA6, PALM3, TJP3, SHROOM3, DSC2, SLC2A1, PGM2, CD9, GJA1, PARL, IRF6, SGMS2, TPD52L1, ATP11A, SACK1D, CSTA, ZNF639

Column: mmc4.xlsx-Proliferation_Signature-Rev_1
Genes (357): RCAN1, REEP4, KLRC3, KIFBP, KCNB1, COX15, TRIP6, CAB39L, SAMD9, DUSP26, ZYX, PTX3, DTX4, ZNF217, CISD3, DENND5B, FCGR2C, S100A11, S100A6, HSPA6, COL6A2, COLGALT1, SLITRK5, TRUB1, FN1, SERPINH1, PPP2R2D, RAB11FIP2, CERKL, SLF2, GABBR1, ZMYND11, THRA, OSTC, CLEC5A, SAMD9L, EHD2, PPM1A, ARHGAP32, PLOD1, RPS24, RAB2A, SMIM3, GNS, SCAMP1, CCNB1, SERTAD1, LAP3, C1QC, EBF4, FAIM2, ATP6V1G2, FBLIM1, HILPDA, LAMA2, TMEM248, SQOR, EMILIN1, RNGTT, LRRTM4, DNAJB1, PLAUR, TGFB2, EFNB2, KLHDC2, SPOCD1, RAB18, NNMT, DNAJC12, UNC93B1, HNRNPH3, REXO2, JAG1, COL4A2, NMT2, TAF3, PDLIM7, ECE1, GRIA2, ARL4C, GPSM1, GRID1, PLAU, PIGT, ACTN1, MACROH2A2, COL27A1, BCL7A, CPEB3, ABCC3, PRSS23, MAN1C1, GALNT13, EIF4B, BAX, BCCIP, RPL37, RAB34, SAP18, CALD1, LAMB2, CTSA, SP140L, DNMT3A, CHSY1, C1RL, DENND10, TSPAN7, TMOD2, FAM133A, FNDC3B, LOX, FAM120B, PLPPR1, DPYD, SHISA5, TPM4, ATP8A1, ZBTB47, SCN3A, SPAG4, DLL1, ALDH2, FKBP9, WARS1, LSP1, TNFRSF12A, TAGLN, IL1RAPL1, UBL3, PLP2, RPRM, PLAT, LGALS7B, NTRK2, SRA1, ANGPT2, EPC1, FDFT1, SULT1C4, SNRPN, ADD3, GMPPA, SLC16A3, DPY19L1, PGK1, VKORC1, RANBP17, ENHO, CSMD3, PHF20L1, COL1A1, ADGRB3, DUSP23, SNAP91, LDHA, PDPN, EFEMP2, FRA10AC1, GSTA4, ASB3, ARPP21, RABGAP1, TAGLN2, NTN4, ANKRD46, IFI30, MORN4, DCUN1D5, PSRC1, PHYHIPL, PDZD8, HSPA4, ACTL6B, RGPD8, PGM1, ALCAM, ZCCHC24, NFKBIZ, KIF1A, WWOX, MINDY3, CA12, ZNF25, ALOX5AP, CYS1, RAP2A, GLUD1, MEOX2, PHLDA2, SPRY1, DDX25, ANXA2R, ZNF148, RNF150, TIMP1, CNTN1, LTF, MIPOL1, SC5D, FUT9, SERPINE1, DDB2, ATRNL1, RTN1, ABLIM1, PELI2, TET1, ACTN4, ZMIZ1, ALDOC, UBE2W, GUSB, PLOD3, TIMELESS, RASL10A, TNKS2, PRTG, CHST2, SERPINA1, DPP10, CALN1, DSCAML1, LDHB, SLC2A10, RICTOR, FLNA, WAC, ASCC1, ABHD14A, RNF135, ANXA2, CD44, TMEM254, GLB1, ARHGAP18, SEPTIN3, KMT2E, SLC1A4, FAM20C, CAPG, CLASP2, EMP3, BBIP1, TRPS1, RBMS1, VMP1, TFRC, ARL3, BCAT1, DIP2C, SHANK2, PARP9, AKR1C2, SHC1, LRRC4, DLL3, LAMB1, HDDC2, NRXN1, MTMR9, PTPRT, SMARCC2, MYH9, CNOT6L, PLSCR1, SPIN1, HDAC4, MN1, PDE8B, BRD3, VEGFA, ACBD5, COL1A2, AZIN1, CAV1, IKBIP, NBPF15, GPX8, FRY, SMOC1, PTGR3, RDH10, MRC2, RBM17, DIRAS3, GDAP1L1, ITGA7, RPS6KA6, GPR82, SCG3, OAT, MSN, LY96, PLCB1, IGFBP2, LAMC1, PANK1, NUAK2, DZIP3, PDIA4, CHI3L1, CTSB, TWSG1, TMEM170B, ADM, HSPG2, RUNDC3B, P4HB, COL5A2, MFSD12, IBSP, NCAM1, CHPF2, GDPD1, RUNX1, SOCS3, HOXA3, ANXA8L1, TSHZ1, GLA, KAT6B, FLRT1, GALNT14, MS4A6A, SLC27A3, MXI1, MCM2, PHLPP1, HMGN5, GRAMD1B, NEK6, SH3GLB1, GYS1, FADS1, ICE2, IDI1, RFTN2, STEAP3, SRPX2, ENAH, ZRANB1, HS3ST3B1, NFIB, SOD2, MYADM, ATAD1, RIPPLY2, DNASE1L1, IGFBP5, CCSER2, MGAT4C, MYOF, EPCIP, FSD1L, COXFA4L2, PEA15

Column: mmc4.xlsx-Proliferation_Signature-Con_1
Genes (354): PUM1, XPO7, CXCL5, PKIG, ABCC8, KMT2C, MFHAS1, TNKS2, FIGN, SH3YL1, COX4I1, TMC7, ADAM22, INTS9, PSG1, CDKN1A, ALDOB, ZBTB40, TGFBI, ITPR3, PRMT8, MLLT1, NUP50, LEF1, SPRY1, H4C14, NET1, DERL3, KIAA1549, ARHGAP5, DNAJC30, NFXL1, EBF4, HEATR1, ACTB, PRIM2, MCHR1, KHDC4, EMCN, INTS6, ICAM1, PRRC2C, ACKR1, DYNC1H1, BRD3, EPS8L3, FYN, GPER1, PLAT, COL6A1, RAB27A, ZNF148, METTL16, CRYZ, PTPN11, INSL3, GABBR1, PHACTR1, BSDC1, OGT, CLEC2B, CA3, BTBD16, HNF1A, IGFBP5, SERPINB10, CAPRIN1, TAB1, FKBP15, ADGRB3, SOCS3, KDM4A, EMP3, GDF15, CA9, MED23, G6PD, PFKL, USP34, RRAGD, GRAMD2B, SCARA5, RUNX1, BAZ2B, ASCL2, LPIN3, PCDH17, ANGPTL3, CD47, IFITM2, MIDN, MNAT1, PSKH1, PTX3, FGFR4, PARK7, RNF5, TNFSF9, ETV2, F8A1, HOXB3, SEPHS1, CXCL8, NFIX, GIMAP7, DOK4, CDK13, SNU13, YLPM1, FGB, UBE2W, KALRN, COX15, RDH13, STARD8, TSPAN7, NNMT, OMG, RPL37A, GRAP, PCDHGA11, RCAN1, STIL, CHI3L1, ADAM17, VLDLR, ITPKC, PRLR, ATXN3, MICALL2, RBBP6, XPNPEP3, TMPRSS4, CYP1A2, NR5A1, RIC1, SEMA3F, GLS, DGCR2, SYP, GREM2, SIGLEC1, FAM110D, TINAG, AKAP11, ANXA8L1, ICE2, C11orf65, EGR1, MINDY3, PCDHGC4, BTBD7, ZNF514, ASPN, THRA, BBIP1, TFAP2B, DCLRE1A, MYL12B, MAF, PBX1, DHX30, ZNF425, ALDH5A1, KMT2E, FNDC3B, UAP1, TEAD1, USP42, ALK, ARL4C, ATF6B, NUB1, GABRB1, ZDHHC3, EXOC5, C1R, TCF7L2, ABI2, SIRT2, PI3, FOSL2, LRIG1, CYP11B2, TTLL4, ZNF578, CTSL, UBE4B, NFATC2, EP400, DUSP1, SIK3, RHBDD1, SLC39A8, SAA1, KIF1B, CTSC, IL12RB2, S100A8, STRN, G2E3, PPARA, CHI3L2, ROBO4, DNAJB1, LTF, SYTL3, REV1, PCDHGC5, MPZ, LRRC7, ARNT, MCL1, PCBP2, MATK, BMP2, LRFN3, KLHL5, PTGER3, OTUD4, CD44, CRHBP, CNTN1, FFAR1, PKN2, SERPINE1, IL18RAP, CRKL, TSC2, MAZ, ADAMTS1, ASB3, ZNF341, PLAA, TMEM33, NRIP1, SIPA1L3, TSPAN6, IFI16, ADAMTS14, POLH, CFAP410, FPR2, TNFRSF1B, OPHN1, PLAUR, TGOLN2, ZNF251, PRP4K, ZMYND11, ISG20, TAF3, CCL18, VPS13D, TRIM33, ECD, JUNB, ATP1A3, VMA21, DLX2, EBF2, SAA2, RGS16, GYPB, ACAN, LDB3, H4C7, PRPF18, PLAU, PPIH, VPS13B, DCT, CSE1L, HMGCR, ERG, NF1, FUT9, PLP2, ZNF146, SLC22A6, PMS1, FOXN4, MYF5, SYCE1, SLC45A2, MMP9, PTCD1, TMEM100, DUSP9, TNFRSF10D, MEIS2, BRWD1, MAN2B2, KCTD7, NKTR, HLA-DQB1, NOX4, FN1, ADM, ABTB1, COL14A1, CMPK1, RAB14, NFIA, MMP12, TP53I11, WNT4, SNTN, SRSF3, LYZ, CASK, LIN28A, CPXM2, SH3BGRL, KLF6, GPATCH1, MMP7, CD36, GIPR, BBOX1, NMD3, MZT2B, LOX, HNRNPDL, TRA2A, FBXL4, BCHE, LRP6, AKTIP, CHST12, RNF125, SERPINH1, SNAPC5, SRSF12, HLA-DQB2, MIB1, RHOF, PLA2R1, FARSB, FNBP1, CLIC1, CCL13, DVL3, OPCML, NDUFC2, SMR3A, ANGPT2, USP8, RALY, ZNF302, LSAMP, GPRC5C, GDF11, PIK3R1

Column: mmc4.xlsx-Proliferation_Signature-Con_2
Genes (352): AKAP19, IL1R2, RDH10, TERB2, RFX7, GYS1, PDGFRB, GTF2A1L, SCD, TFRC, MKNK2, KIAA1755, KATNBL1, FGFR1OP2, ZNF654, DHX37, NANS, RAPGEF2, CNOT4, CITED1, TTYH3, PTAR1, RNF144B, GNPTAB, ROR1, COL3A1, NUP214, BOLA2, ZNF550, EHD1, OR7E24, ABR, IL6ST, RBM12, PHYHIPL, NALF1, OSGEPL1, UGT1A8, RIN3, ZNF326, GMFG, DBNL, TNRC6B, CCSER2, PTX3, MTG2, KLHL23, ATP1A2, SAP18, P2RY6, NCOR1, ZNF287, MRPL54, ALDH2, CCT8, RHOF, WFIKKN2, NFYA, CFAP43, TOB1, MOB1B, EBI3, SLC35E1, MAP4, CBX5, HIPK2, SECTM1, RER1, RNF40, AHCY, NRXN1, ORAI2, IKBIP, PDLIM1, CSDC2, TNXB, CSN1S1, NUAK1, ITGAL, KDM6B, SLC9A8, PRMT2, PURA, BLVRA, NOP10, DCAF1, INA, FBXL12, LPCAT1, SMAGP, TSPAN12, HABP4, SURF4, TWIST1, PELO, PCK2, COL6A1, SENP1, RAB3IP, C5orf24, SDC1, TMOD4, PGK1, GCM2, GPRC5B, RAB40AL, SHC1, ABCA9, RBSN, FGFR3, GADD45GIP1, ERLEC1, DSEL, SPARCL1, MEOX2, FADS1, PHLDA2, SPDYE1, STMP1, LMNB1, PRDX4, TTC17, STC1, UBXN6, EIF4A1, NUDT22, BMP1, WBP4, G0S2, TERF1, CDC42BPG, FNDC3A, COXFA4L2, ARID2, PLSCR1, RFC2, ERP27, ATP1B2, ZYX, DDX39A, CDC20B, KIF2C, ZXDC, SCAND1, ZNF771, ZCCHC7, ARPC5L, CNTLN, ADD3, LAMC1, ST6GALNAC1, TNFRSF19, ZNF438, CHST15, SNRPD2, PDLIM4, LONP2, ABLIM1, QKI, CXXC4, KYNU, EIF6, PDE4A, CDC23, YAF2, NDUFA7, TAGLN2, HDDC2, GPM6A, P4HB, EBP, RUNX1, TCFL5, SHOC1, FARSB, SNRPB, ZC3H13, GIGYF1, STK26, GET4, FZD4, LMNA, UBE3B, AZIN1, TK1, ADAM22, CUL7, SERINC3, CALU, EMILIN3, COL1A1, EML4, PGM2, CALD1, ACOT7, ITPK1, SNX14, ICAM3, SAFB, HP1BP3, PTPN11, KMT2E, THAP2, UBE4B, RFC3, MAP3K12, MORN4, TSLIG1, ZNF709, SORL1, AAGAB, ARAF, GINS1, ALDH6A1, JCAD, CRISPLD1, SBF2, SERINC2, ALDOC, ITGB1, HILPDA, DZIP3, ZNF780B, AQP2, PLOD3, ARHGEF26, DPH5, DEPDC1, SERPINH1, TPSB2, NR2F6, OTULIN, HACD3, GSTK1, NME7, GRK3, PSMB6, SLC6A6, ACYP2, ERBB4, PIM1, NTRK3, NTRK2, SAA1, GNB1L, FRY, TPM4, PAICS, INTS11, SLC36A1, PDGFA, IGF2, ASTN1, MAFG, MYO18A, RPA3, ARHGAP32, SEC61B, FRS2, THBS1, DIAPH1, CBX8, PCDH18, PDZK1IP1, USF3, ZNF385D, NUTF2, PRNP, DYRK1A, LOXL2, SEPTIN11, MYF6, SMARCA2, S100A6, ETNK1, PTGER1, TRAPPC3L, MXI1, PCOLCE, MCM3, TSC22D1, MED16, CLDN23, PPHLN1, IBSP, LIMS3, ADAM33, DGKB, TENT5A, RERE, PFN2, MBP, CDK14, PRR16, IL1RAP, LPXN, RCC1L, NAMPT, CRIP1, TCEA3, FDFT1, ERO1A, LDHB, SLC1A4, TMEM203, CDCA7, CDHR3, RASSF1, PILRB, MRPL55, ZNF263, RGPD8, GFRA4, SELENOO, SHOX2, KDM5A, C11orf52, TRPS1, TRIM2, RNASEH2B, KCNJ10, MACROH2A1, FGF1, STK38, GRK6, SNRPN, PARP10, CLASP2, ITPR3, GGH, RNF181, CDKN3, KCNA6, CLN8, ZNF395, WASF3, LOX, AR, NDUFA11, PDPR, NIN, FHAD1, TMEM242, CSNK1G2, FCHSD2, H2AJ, UBASH3B, ARHGEF2, BCL2L13, TGM2, COL27A1, BLTP1

Column: mmc4.xlsx-Proliferation_Signature-Con_3
Genes (361): LAPTM5, RBBP9, CCND1, PTPA, ANKRD16, DNAJC25-GNG10, PCDHB13, PTBP3, THRA, DDX52, RABL6, ZNF449, STX4, SLC22A5, EXOC7, SQSTM1, VPS37A, WDR81, PRMT8, RYBP, ATP5F1E, TIGD7, PRDX2, MLEC, LINGO2, KHDRBS2, ARL4C, PHC2, GREM2, PPM1H, RCCD1, DYNC2I1, TMTC4, ARHGEF28, CCDC97, ZDHHC22, FUT9, MMD2, TSPAN12, UBE2S, ALCAM, CGREF1, UVRAG, SLC2A14, MED1, ASPHD2, ASPN, BCAS3, AP5M1, RETN, SVBP, ZDHHC9, RPL17, BTBD3, TMEM144, ABHD17B, TMEM94, SFI1, DNAAF5, ATP10D, DNAJC1, STK10, RPS7, GOSR1, PDE4A, ASPSCR1, KALRN, NIPSNAP3B, CCDC40, PLEKHA6, PPP2R2C, EMCN, GAB1, PFKP, GRIA4, PEX5L, PHYHIPL, NDST3, CHRM3, CCND3, FRMD4A, DBR1, TLK1, CTDSP2, PLXND1, ATF7IP2, SPNS2, TMEM131L, CYYR1, KANSL1L, FKBP1A, SHPK, GASK1B, ADGRL2, PALLD, SLC36A1, MTSS1, SDSL, CCDC85B, TTBK1, SLC22A4, CTSC, TMEM243, ALDH1L2, ERMP1, NRIP2, FILIP1L, FBXO28, BCAR1, FREM3, DENND5B, ATOH8, SLC7A1, MARK4, UCHL1, RWDD4, LDHB, COX20, CREB5, DUSP5, PTPN5, GAMT, PHF12, FAM222B, MINK1, TIPRL, ITIH5, STAB1, IFI16, PPL, CDK17, ITGB2, PRB2, MDM2, CADPS, MSRB2, SYT4, RPL21, HPCA, MPRIP, SLC25A37, CD200R1, BOC, PARP14, MAGI3, RPGRIP1, TRPS1, UNC45B, TIGAR, ZFP36L1, NCKAP5, MAPK6, CSNK1G1, IGSF21, A4GALT, MLLT3, PCDHB7, ATOH1, SULF1, HSPA12A, ECM2, PTBP2, CARMIL1, KCNIP4, SLC29A1, SH3PXD2A, PBLD, PNMA8B, ANGPTL2, VSTM4, HMGCLL1, KCNA1, NLRX1, FEZ2, MLX, NEXMIF, GGCT, SEC16B, BACE1, HLA-E, TNFSF10, TCP11L2, SPIN1, GRM8, AFAP1, ASS1, MICAL1, GPM6A, H2AP, ADAP1, TIMM17A, NLGN4X, TRAF3, ETFBKMT, ARHGEF26, SCPEP1, COG1, MDFIC, FAR2, PLCH2, CDC50B, DSCAML1, DHCR24, FAM20C, HHIP, GLRX, ETFB, ABTB1, ADAM22, TEFM, ZFAND5, NDP, TCF4, PPFIBP1, MTR, CMTM4, ZNF491, JADE1, PTPRR, KLF13, MTHFD2L, ZBTB18, ZFAND4, TRO, RND1, FAM174B, CEP126, LAMC3, AGBL4, SLC6A3, CNTN2, TCF7L2, NFIB, STXBP4, KIAA1217, RBFOX3, MANBA, CA4, GPAM, FAM13A, RPS10, GALNT7, RSU1, TUBD1, SNAPC5, SDHAF1, TOMM7, SRI, KCNH7, ASPDH, ID2, TMEM11, ATP5MC2, ZNF277, MYO18A, SMAD2, TSEN15, KCNJ15, ARID5A, KCNT2, VCF1, SKAP2, TRPM3, ERF, ZNF709, PSMD12, CASKIN2, CYP2F1, TSPAN17, EPN2, PDLIM2, MAGIX, PDLIM3, CSAD, EEF1D, MSN, MREG, USP30, PLPPR4, RAB18, CD2BP2, SYNGR3, TBC1D8B, PLXNA2, QKI, PPP1R26, DOCK11, BCL11A, MYO10, ZNF333, PLAAT3, TST, COQ8A, SOX9, KCND2, HTR2C, ST7L, SPMIP4, MYEOV, ABCB9, NDUFC2, TESK2, ALKBH6, CREB1, BMP10, HARS1, LAMC1, TSPAN18, ZNF331, SPAG8, IRAK1, CHCHD4, FSD1, EYA1, UBE3B, H3-3B, SNX5, VMP1, CCDC43, TEX9, SOX4, SPATA20, STK26, CORO7, DCN, SLC35A2, STX3, ESYT2, DAAM1, DLL3, TKT, MID1IP1, MARCHF11, PTHLH, SCAMP4, BTN3A2, BRD3, PGRMC2, UGCG, TAFA2, DUSP19, QDPR, MZT1, SRC, SOX2, CLCN4, PDGFA, NF1, ST7, RGS2, CSPG5, RASSF8, TLK2, SLC25A17, RAI14, PPARGC1B, ROBO2, UQCRH, MRAP2, SLC7A14, RGN

Column: mmc4.xlsx-Prognosis_variation_signatures-CYCLEC
Genes (49): DGKA, GABBR1, ABLIM1, RAB18, HDDC2, UBE2W, SNRPN, ZNF148, LDHB, ADD3, FUT9, FRY, SLC1A4, DENND5B, TAF3, MINDY3, CNTN1, FDFT1, DSCAML1, MXI1, FADS1, NRXN1, TNKS2, ICE2, AZIN1, EBF4, RGPD8, SPIN1, MYC, ARHGAP32, NTRK2, PHYHIPL, ASB3, BRD3, ADGRB3, CLASP2, THRA, TSPAN7, NFIB, CCSER2, SAP18, MORN4, COX15, BBIP1, KMT2E, ALDOC, ZMYND11, ALDH2, DZIP3

Column: mmc4.xlsx-Prognosis_variation_signatures-CYCLER
Genes (51): ANGPT2, PLAU, LOX, TAGLN2, PLOD3, ZYX, TFRC, PGK1, PLSCR1, RUNX1, ARL4C, PLAT, CALD1, TPM4, SOCS3, PLAUR, HILPDA, IGFBP5, SHC1, PTX3, SPRY1, PLEKHB1, RDH10, ANXA8L1, LAMC1, MSN, MAPRE2, CHI3L1, COL1A1, LTF, PLP2, GYS1, SERPINE1, FNDC3B, TRPS1, IBSP, S100A6, EMP3, COL27A1, PHLDA2, ADM, DNAJB1, P4HB, FN1, NNMT, IKBIP, COXFA4L2, SERPINH1, RCAN1, MEOX2, FAM20C
